Source: Rummagene, which extracts columns of genes from supplementary tables. Genes are given as human symbols even where the study used another organism, and not in the table's order.

Genes (16): AKR1C3 HSD17B7 SULT1E1 HSD17B2 HSD17B12 SULT1A1 HSD3B2 SRD5A2 HSD17B1 SRD5A1 CYP19A1 HSD17B14 HSD17B8 SRD5A3 HSD17B3 HSD3B1
Column: iovs-59-01-25_s02.xlsx-PARIS_results-POAG; iovs-59-01-25_s02.xlsx-PARIS_results-Males; iovs-59-01-25_s02.xlsx-PARIS_results-Females; iovs-59-01-25_s02.xlsx-PARIS_results-HTG; iovs-59-01-25_s02.xlsx-PARIS_results-NTG; and 14 more
Caption: Click here for additional data file

Paper: PMC5795896
